Source: Rummagene, which extracts columns of genes from supplementary tables. Genes are given as human symbols even where the study used another organism, and not in the table's order.

Genes (89): ACADL, ADGRD2, AGAP1, AIM2, ANXA8, ANXA8L1, ARHGEF38, ASB2, ASCL5, ATP7B, BTBD3, C9orf152, CAPNS2, CATSPERB, CDC42EP1, CDH7, CDON, CENPV, CHKA, CHPT1, CLDN9, CLEC2B, CLIC6, CNKSR2, COL25A1, DDX60, DENND5B, DNAAF11, DRD2, DUOXA1, DUSP7, ERVMER34-1, EYS, FIGNL2, GALNTL6, GBP6, GNA15, HSPB1, IFI16, IFT54, IL1RN, IL20RB, INKA1, KCNQ3, KIAA1549, KIRREL3, KLHL21, KRT14, KRT5, LRP5, LRP6, MTARC2, NBEA, NCMAP, NRIP3, OSBPL10, PKDCC, PLEKHA5, PNMA2, PPM1H, PRAME, PRKAA2, RAD51AP2, RIN1, S100A2, SAMD9, SCUBE3, SEMA4G, SGSM1, SH3BP1, SIX3, SLC10A6, SLC29A4, SOBP, SPDEF, SPRR1A, STARD10, STXBP6, SYNGR3, SYTL1, TLR2, TLX2, TMED7, TMEM150C, TMPRSS11A, TMPRSS11D, TPO, VSNL1, ZFR2
Column: DataSheet_1.docx-0-Table_S1_E6_splicing_Significantly_Correlated_Genes_p_0_0001
Caption: IGE BIO (Guangzhou, China); the HPV16-E6 and HPV16-E6* sequences from NCBI are summarized in **Supplementary Table S5**  Click here for additional data file

Genes (101): ACADL, ADCY2, ADGRD2, AGAP1, AIM2, ANXA8, ANXA8L1, ARHGEF38, ASB2, ASCL5, ATP7B, BNC1, BTBD3, C2orf72, C9orf152, CAPNS2, CATSPERB, CDC42EP1, CDH7, CDON, CENPV, CHKA, CHPT1, CLDN9, CLEC2B, CLIC6, CNKSR2, COL25A1, DDX60, DENND5B, DNAAF11, DRD2, DUOXA1, DUSP7, ERVMER34-1, EYS, FARP1, FIGNL2, GALNTL6, GBP6, GNA15, GPR150, HSPB1, IFI16, IFT54, IL1RN, IL20RB, INKA1, KCNQ3, KIAA1549, KIRREL3, KLHL21, KRT14, KRT5, LRP5, LRP6, LRRC75A, MICALL1, NBEA, NCMAP, NOL4L, NRIP3, OSBPL10, PGM2L1, PKDCC, PLEKHA5, PNMA2, PPM1H, PRAME, PRKAA2, RAD51AP2, RIN1, S100A2, SAMD9, SCUBE3, SEMA4G, SFN, SGSM1, SH3BP1, SIX3, SLC10A6, SLC29A4, SOBP, SPDEF, SPRR1A, SPRR3, STARD10, STXBP6, SYNGR3, SYTL1, TLR2, TLX2, TMED7, TMEM150C, TMEM263, TMPRSS11A, TMPRSS11D, TMT1B, TPO, VSNL1, ZFR2
Column: DataSheet_1.docx-3-Table_S4_E6_splicing_Significantly_Correlated_mRNAs_top100
Caption: IGE BIO (Guangzhou, China); the HPV16-E6 and HPV16-E6* sequences from NCBI are summarized in **Supplementary Table S5**  Click here for additional data file

Paper: PMC9796994
